Paper: PMC5942893
Source: Rummagene, which extracts columns of genes from supplementary tables. Genes are given as human symbols even where the study used another organism, and not in the table's order.

Column: nihms942030.nxml--Gene
Caption: TWAS genes with association to schizophrenia and chromatin phenotypes42 genes (including 7 genes at novel loci, highlighted with a [*]) had a significant TWAS association with SCZ and chromatin phenotypes. For each significant TWAS association with SCZ, the number of significant genechromatin associations (FWER 5% among TWAS gene-mark associations, by Bonforroni correction) are reported. In the middle columns ‘.’ represents genes that were not heritable in the study and therefore not TWAS-associated. In the right columns ‘.’ represents no identified association; genes with no chromatin associations are not shown. Top panel shows results from genes, with TSS listed as position; bottom panel shows results from splicing events in CMC with exon-exon junction listed as position (details in Supplementary Table 18). The minority of loci without subsequent evidence of colocalziation of molecular phenotype with SCZ are indicated with † (see Supplementary Table 3 for full numerical results)YFS/bloodRERESLC45A1MAP7D1*MED8ANP32EMRPS21RFWD2*†C2orf69GLT8D1†GLYCTKGNL3NEK4†NT5DC2†PPM1MTMEM110PCCBRP11-53O19.3DND1IK†NDUFA2PCDHA2ZMAT2AS3MTMPHOSPH9†KIAA0391*PPP2R3C*MAPK3GFOD2TSNAXIP1DUS2LPRMT7†GRAP*RNF112*ACTR5†CBR3CMC/brain splicingTBC1D5CCDC90BSBNO1†KLC1RTN1*TAOK2†PPP4C†
Genes (24): GNL3, CCDC90B, CBR3, TBC1D5, AS3MT, ZMAT2, GLYCTK, KLC1, GFOD2, PCDHA2, MRPS21, NDUFA2, MAPK3, TSNAXIP1, STIMATE, C2orf69, RERE, PCCB, MED8, PPM1M, DUS2, SLC45A1, ANP32E, DND1

Column: NIHMS942030-supplement-2.xlsx-TABLE_S3_-_SCZ_TWAS-Gene
Genes (150): ALMS1, REXO1, CCT7, GLYCTK, ATP5MJ, ME1, MAPK3, MAP7D1, YPEL3, ANKK1, RFTN2, BAG5, NAGA, SMDT1, ANAPC7, SDCCAG8, DRG2, SPATS2L, SREBF1, SNAP91, NMRAL1, CCDC90B, MAD1L1, ELOVL7, FURIN, NDUFA2, RNASEH2C, STIMATE, CKB, DUS2, GLT8D1, DOC2A, RNF112, GLDN, CPNE7, SLC45A1, GRAP, RTN1, MAN2A1, PLCL2, ARL6IP4, DGKZ, RERE, PSMA4, TBC1D5, MPHOSPH9, MGLL, PRPF3, PPP1R16B, ANKRD44, CILP2, DPH1, PCDHA2, WDR82, INO80E, CBR3, MRPS21, PCNX1, TRMT61A, MTRFR, ACY1, PRORP, ACTR1A, ERCC8, NMB, TAOK2, ADIPOR2, CEP170, AS3MT, PCCB, LPAR2, LRRN3, FXR1, BAG4, HSPA9, TDRD9, APBB3, NOSIP, TSNAXIP1, TMEM81, ZNF408, MAU2, WDR73, NT5DC2, PRMT7, GATAD2A, GNL3, RPS19BP1, DPYD, GFOD2, GSTO2, DND1, ITIH4, PHF21A, CYP2D6, KMT5A, SPATA2L, SRA1, PBRM1, FOXN2, TTC14, SPA17, PPM1M, PIAS2, CHST8, WBP1L, CXXC5, RPRD2, ZSCAN2, ENDOG, XPNPEP3, FANCL, EMB, ZMAT2, COP1, CORO7, NEK1, NDUFAF2, NT5C2, ANP32E, IK, FBXL15, ACTR5, FES, MARK3, MCHR1, DHX35, SEPTIN10, SF3B1, XRCC3, C2orf69, PPP2R3C, GSTO1, FAM53C, MED8, HAPLN4, IMMP2L, ZFYVE21, SNX19, NEK4, BORCS7, TEK, ARPC3, SBNO1, KLC1, ARL3, PPP4C, CDK2AP1, PHETA2, NGEF

Column: NIHMS942030-supplement-2.xlsx-TABLE_S10_-_chromatin_TWAS-TWAS_gene
Genes (41): PRMT7, ZMAT2, DUS2, NT5DC2, GRAP, GLT8D1, CCDC90B, AS3MT, PRORP, ANP32E, GLYCTK, KLC1, PPP2R3C, MPHOSPH9, MRPS21, PPP4C, RERE, CBR3, MED8, SBNO1, PCCB, ACTR5, IK, MAPK3, RNF112, RTN1, MAP7D1, GFOD2, GNL3, PPM1M, TSNAXIP1, NEK4, STIMATE, PCDHA2, NDUFA2, TAOK2, TBC1D5, COP1, C2orf69, DND1, SLC45A1
